Source: Rummagene, which extracts columns of genes from supplementary tables. Genes are given as human symbols even where the study used another organism, and not in the table's order.

Genes (6): ALB GC JUP KRT10 KRT79 ORM1
Column: DataSheet1.docx-3-Gene

Genes (6): ALB HSPA8 JUP KRT10 KRT19 KRT79
Column: DataSheet1.docx-4-Gene

Paper: PMC11666697
